Gene lists read by software from the paper's tables and supplementary files (Rummagene). Names were converted to human gene symbols, whatever the organism studied; row order is not kept.

Genes (19): IL23R, SUMO4, RIPK2, PTPN2, ERAP1, STAT3, FUT2, TLR2, TRAF5, STAT4, IL12A, CCR1, TGFBR3, IRF8, LACC1, KLRC4, CD40, UBAC2, IL10
Column: 12974_2024_Article_3123.nxml-Table_5-Locus

Paper: PMC11112928
